Paper: PMC6521950
Gene lists read by software from the paper's tables and supplementary files (Rummagene). Names were converted to human gene symbols, whatever the organism studied; row order is not kept.

Column: v1.xml-Table_1-Level; v1.xml-Table_2-Level
Genes (13): C2, C3, C4A, C5, C6, C7, CD1A, CD2, CD4, CD6, CYRIB, PSMD1, SLC25A5
